Paper: PMC7388487
Gene lists read by software from the paper's tables and supplementary files (Rummagene). Names were converted to human gene symbols, whatever the organism studied; row order is not kept.

Column: nihpp-2020.07.17.20156281.nxml--Sample
Caption: positive by a CoV2T CLIA test, with CoV2T scores ranging from 8 to 440 (**Table 1**)  Comparison of antibody reactivity assays with SARS-CoV-2 RBD antigenPBSSP1SP2SP3SP4SP5SP6SP7SP8SP9SP10
Genes (9): SP1, SP2, SP3, SP4, SP5, SP6, SP7, SP8, SP9
